Paper: PMC12127166
Gene lists read by software from the paper's tables and supplementary files (Rummagene). Names were converted to human gene symbols, whatever the organism studied; row order is not kept.

Column: Table1.xlsx-Table_S1-Unnamed_1
Genes (200): ABCA1 ABI1 ACVR1B ACVR2A ADGRE1 ADM ADORA2B ADRM1 AHR APLNR AQP9 ATP2A2 ATP2B1 ATP2C1 AXL BDKRB1 BEST1 BST2 BTG2 C3AR1 C5AR1 CALCRL CCL17 CCL2 CCL20 CCL22 CCL24 CCL5 CCL7 CCR7 CCRL2 CD14 CD40 CD48 CD55 CD69 CD70 CD82 CDKN1A CHST2 CLEC5A CMKLR1 CSF1 CSF3 CSF3R CX3CL1 CXCL10 CXCL11 CXCL6 CXCL8 CXCL9 CXCR6 CYBB DCBLD2 EBI3 EDN1 EIF2AK2 EMP3 EREG F3 FFAR2 FPR1 FZD5 GABBR1 GCH1 GNA15 GNAI3 GP1BA GPC3 GPR132 GPR183 HAS2 HBEGF HIF1A HPN HRH1 ICAM1 ICAM4 ICOSLG IFITM1 IFNAR1 IFNGR2 IL10 IL10RA IL12B IL15 IL15RA IL18 IL18R1 IL18RAP IL1A IL1B IL1R1 IL2RB IL4R IL6 IL7R INHBA IRAK2 IRF1 IRF7 ITGA5 ITGB3 ITGB8 KCNA3 KCNJ2 KCNMB2 KIF1B KLF6 LAMP3 LCK LCP2 LDLR LIF LPAR1 LTA LY6E LYN MARCO MEFV MEP1A MET MMP14 MSR1 MXD1 MYC NAMPT NDP NFKB1 NFKBIA NLRP3 NMI NMUR1 NOD2 NPFFR2 OLR1 OPRK1 OSM OSMR P2RX4 P2RX7 P2RY2 PCDH7 PDE4B PDPN PIK3R5 PLAUR PROK2 PSEN1 PTAFR PTGER2 PTGER4 PTGIR PTPRE PVR RAF1 RASGRP1 RELA RGS1 RGS16 RHOG RIPK2 RNF144B ROS1 RTP4 SCARF1 SCN1B SELE SELENOS SELL SEMA4D SERPINE1 SGMS2 SLAMF1 SLC11A2 SLC1A2 SLC28A2 SLC31A1 SLC31A2 SLC4A4 SLC7A1 SLC7A2 SPHK1 SRI STAB1 TACR1 TACR3 TAPBP TIMP1 TLR1 TLR2 TLR3 TNFAIP6 TNFRSF1B TNFRSF9 TNFSF10 TNFSF15 TNFSF9 TPBG VIP

Column: Table1.xlsx-Table_S2-Table_S2_Marker_genes_for_Hypoxia_angiogenic_stemness_EMT_and_tumorigenic_cytokines
Genes (9): CD44 DLL3 NANOG NES NOTCH1 OLIG2 PROM1 SOX2 SOX9

Column: Table1.xlsx-Table_S2-Unnamed_1
Genes (10): CDH1 CDH2 MMP2 NCOR1 PTN SNAI1 SNAI2 VIM ZEB1 ZEB2

Column: Table1.xlsx-Table_S2-Unnamed_2
Genes (9): CCL3 CLEC11A CSF2 CXCL8 FGF2 IFNG IL10 IL1RN TNF

Column: Table1.xlsx-Table_S2-Unnamed_3
Genes (151): ACTL6A AIMP2 ARHGEF3 AXIN2 BBC3 BHLHE40 BLTP1 CBX1 CCT5 CCT8 CENPN CFB CHEK1 CKLF CLC CLCN6 CMC2 CORO1C CPAP CST3 CTSF DCK DPP7 DYNLT1 EIF2AK1 EIF4EBP1 EIF4G1 ELOC EMC1 EMP2 ENO1 ERRFI1 EXOSC8 F10 F3 FABP5 FADS1 FADS2 FARSB FCGRT FDPS FLNC FYCO1 GATM GGH GNG11 H2AZ1 HAS2 HMGCS1 HNRNPA2B1 HNRNPAB IDI1 IFITM1 IGBP1 IL1R1 IL6ST INSIG1 ISCU ITGA6 LDB1 LMNB2 LPIN1 LSM3 LUM MAN1A1 MAPK8IP2 MAPRE1 MCM3 MCM7 MCTS1 MFGE8 MNAT1 MRPL12 MRPL37 MRPS28 MSN MVD MXI1 MYBL1 MYBL2 MYL6 NME1 NOP16 NPTN NUDT1 NUP107 NUP58 NUTF2 NYNRIN PAICS PDIA4 PFKP PFN1 PITPNC1 PKIG PLAAT4 PLAUR PLK4 PLOD2 PNN POLE2 POR PSMA7 PSMB7 PSMC3 PSMD12 PSMD2 PTMA PTS PURB RANBP1 RBM14 RFC3 RHOC RNASE4 RNASEH2A RNF138 RPLP2 RPP40 SCD SDC1 SELENBP1 SESN1 SLC16A1 SLC25A5 SLC40A1 SLPI SMS SNRPA SNRPA1 SNRPB SNRPC SNRPE SQLE SRM SRSF2 SSR3 STK17A TFPI2 TIMP2 TNFRSF12A TRA2B TUBG1 UAP1 VASH1 VDAC1 VTA1 WDHD1 ZKSCAN1 ZNF106 ZNF219

Column: Table1.xlsx-Table_S4-Table_S4_The_26_prognostic_inflammation_response_genes_given_by_univariate_COX_regression
Genes (26): C5AR1 CCL17 CCL22 CCL5 CCR7 CD48 CX3CL1 CXCR6 EREG GCH1 ICOSLG IL10RA IL1B ITGA5 ITGB3 LCK LIF NAMPT PROK2 PVR SELL SERPINE1 SLAMF1 SLC11A2 SLC7A1 TNFAIP6

Column: Table1.xlsx-Table_S5-Table_S5_The_16_inflammation_response_genes_included_in_the_multi-gene_prognostic_model
Genes (16): C5AR1 CCL17 CCL22 CCR7 EREG GCH1 ICOSLG IL1B ITGA5 LIF NAMPT PROK2 SERPINE1 SLC11A2 SLC7A1 TNFAIP6

Column: Table1.xlsx-Table_S7-Table_S7_Summary_statistics_of_expression_of_immune_gene_among_the_risk_groups_defined_by_the_inflammation_score_on_the_CESC_dataset
Genes (15): CD274 CTLA4 HLA-A HLA-B HLA-C HLA-DPA1 HLA-DPB1 HLA-DQA1 HLA-DQA2 HLA-DQB1 HLA-DQB2 HLA-DRA HLA-DRB1 HLA-DRB5 LAG3

Column: Table1.xlsx-Table_S11-Unnamed_2
Genes (148): ABCA1 ACP5 ACSL1 ACSL4 ADAM17 ADAMDEC1 AHI1 AMZ2 APOC1 AQP9 ARHGAP18 ATP6V1C1 BCL11A C1QA CCDC50 CCL20 CCR7 CD163 CD300A CD300E CD36 CD40 CDC42EP3 CHSY1 CLEC12A CLEC4C CLIC2 CREBL2 CSF3R CTSA CYP1B1 DAB2 DDX18 DDX24 DDX60L DENND4A DNAJB1 DNASE1L3 DNASE2 EAF1 EHD1 FAM53C FCGR2B FCHSD2 FCN1 FFAR2 FLT1 FPR3 GAPT GCH1 GRAMD1B HCAR2 HCAR3 HCST HEXB HIVEP1 HLA-DQA2 HPS5 ICAM4 IFIT2 IL1A IL3RA IL6 INHBA IRF4 ITGA5 JARID2 LAMP3 LAMP5 LDLR LGALS2 LILRA4 LIPA LY86 MANBA MCEMP1 MCL1 MMP12 MMP19 MMP9 MS4A4A MX1 N4BP2L1 NLRP3 NOP58 NR3C1 NSMCE3 NUB1 ODC1 OGFRL1 OGT OLFML2B OPN3 OSM PHEX PILRA PLA2G7 PLD4 PLTP PPP1R14B PRNP PTGDS PTX3 PURB PXDC1 RAPGEF1 RASSF4 RBBP6 RIPK2 RNASE2 RPS14 RPS18 RUBCN RUNX2 SDS SEMA4A SH3BP5 SIRPB1 SLA2 SLC11A1 SLC15A4 SLC16A10 SLC25A37 SLC31A1 SLCO2B1 SMC6 SMPD3 SNX2 SPIB SPP1 SPRED1 SRSF7 TCL1A THAP2 TNFAIP6 TNFRSF10D TNFSF14 TNIP3 TREM1 TRIM25 TSPYL2 TTYH3 USP12 YPEL5 ZBTB18 ZBTB43 ZC3HAV1 ZMIZ1

Column: Table1.xlsx-Table_S12-Unnamed_2
Genes (42): ADAMDEC1 ANPEP APOBEC3A CD300E CD36 CFP CHD1 CLEC12A CXCL10 CXCL9 DNAJA4 EIF4E EREG FCN1 GBP5 GPR84 H2AZ1 HS3ST1 IFIT2 IGSF21 IL2RA LILRA5 MARCO MCEMP1 MMP12 MMP19 MMP9 NAF1 NR1H3 NXF1 OTOA PAPSS2 PCNX4 QPCT S100A12 SCD SLC7A5 SRGAP1 TMIGD3 TRIM25 USP53 VMP1
